Source: Rummagene, which extracts columns of genes from supplementary tables. Genes are given as human symbols even where the study used another organism, and not in the table's order.

Genes (7): F5, F3, F8, ATP5PF, F2, F7, F9
Column: ijn-15-1625.nxml--Formulation_Identifier
Caption: content in the polymeric backbone and type of the oily core are listed in **Table 1**  Process Variables for HK-Loaded NCs and Corresponding IdentifiersF1F2F3F4F5F6F7F8F9

Paper: PMC7069567
